Paper: PMC12057968
Source: Rummagene, which extracts columns of genes from supplementary tables. Genes are given as human symbols even where the study used another organism, and not in the table's order.

Column: pone.0323006.s002.docx-0-Betweenness; pone.0323006.s002.docx-0-ClusteringCeofficient; pone.0323006.s002.docx-0-Stress
Genes (107): KNL1, CXCL11, ISG15, CD79A, LCN2, UGT2A3, MND1, RNASE2, ARG1, AK5, CXCL10, ELANE, SIGLEC1, CCR7, ENPP1, MPO, GINS1, CEACAM6, IGF2, IFIT2, S100A8, GAD1, CSH1, AZU1, IL5, NCAPH, A2M, PGLYRP1, RETN, CCNB1, BPI, KIF23, CDKN3, TIMP3, IL7R, LY96, IFIT1, BATF2, FUT2, IDO1, DTL, CCL20, CD6, ATF3, GYG1, SLPI, GBP5, RRM2, IFI44, ALDH3B2, KLKB1, PAPPA, FCGR1A, S100A9, UGCG, SPC25, OASL, DEFA4, PRG2, CD274, EPCAM, IFIT3, USP18, H3C12, CCL8, CHIT1, AR, CYP19A1, CEACAM8, HPRT1, OLFM4, PCLAF, CD5, IL1B, FCER1G, CLEC4E, EPHX2, MS4A3, HP, PRTN3, ITK, DEPDC1, NCAPG, MMP8, SERPING1, CTSG, EPX, DEFA1, KIF15, IFI44L, CSH2, DLGAP5, CAMP, S100A12, SKA3, NUSAP1, PLCG1, POLE2, CCL2, MMP9, BRIP1, TNNI3, MELK, CD24, CXCL2, RNASE3, ADH6

Column: pone.0323006.s002.docx-0-BottleNeck
Genes (107): H3C12, S100A12, CSH2, CLDN1, CEBPE, PAPPA, CXCL10, ARG1, IGF2, HPRT1, EPHX2, ITK, CHRNA9, IFIT1, RNASE3, CD79A, IL1RN, CD274, CD24, DTL, DEFA4, CXCL11, MPO, CLEC6A, CLCN1, LCN2, UGCG, CLEC4D, UGT2A3, RRM2, CHIT1, EPX, FUT2, BSND, NUSAP1, CLEC4E, TNFAIP6, KLKB1, S100A8, AR, CSH1, ELANE, MMP9, CXCL2, ADH6, VPS37D, EIF1AY, IL1B, CHRNB3, BATF2, ALDH3B2, MMP8, CCNB1, PSG3, PSG2, CTSG, IL7R, ZFY, SPTLC3, HP, CYP19A1, ATF3, TCN1, GH1, AZU1, RETN, TIMP3, DEPDC1, GBP5, WNT7A, PSG4, FCER1G, PLCG1, AK5, NCAPG, TNNI3, DEFA1, CHMP4C, IL5, BRIP1, CEACAM8, FANCL, KIF23, CAMP, IFI44L, POLE2, ENPP1, CCL2, GYG1, GAD1, GINS1, FCGR1A, IFIT3, PLSCR1, CXCL3, KIF21A, PRTN3, ISG15, PRG2, LRP4, MND1, TACSTD2, CLEC5A, KRT73, EPCAM, KRT72, CD5

Column: pone.0323006.s002.docx-0-Closeness
Genes (107): CEBPE, NCAPG, KIF15, H3C12, CCL8, OSM, LCN2, S100A9, DEFA1, CCNE2, AZU1, S100A8, CAMP, PGLYRP1, RNASE3, CCR7, GBP5, UBD, CD5, PRG2, ISG15, CXCL3, CTSG, NCAPH, KNL1, CEACAM8, H2AC14, CXCL10, BPI, ATF3, MS4A3, CLEC4E, PCLAF, SERPING1, AR, IFIT2, IFI44L, IFI6, NUSAP1, CLEC4D, CD274, RETN, CCL2, IFIT3, MTUS1, RNASE2, KLKB1, CCNB1, S100A12, DTL, HP, CCL20, MMP8, SERPINB1, DEFA1B, PRTN3, IFIT1, CEACAM1, OLFM4, ITK, AIM2, IL1B, ARG1, TCN1, IL26, CXCL11, CDC25C, CD177, H3C8, SLPI, EPX, MPO, CEACAM6, EPSTI1, SKA3, A2M, CLEC6A, MMP9, RRM2, LY96, OAS3, IL1RN, MORC3, IL7R, FCER1G, DEPDC1, CDKN3, USP18, DEFA3, IDO1, IL5, OASL, CXCL2, DLGAP5, ELANE, KIF23, HERC5, PLAU, GINS1, TIMP3, SERPINB10, SPC25, TNFAIP6, MELK, DEFA4, FCGR1A, IFI44

Column: pone.0323006.s002.docx-0-Dregree; pone.0323006.s002.docx-0-DMNC; pone.0323006.s002.docx-0-MCC
Genes (107): OAS3, MELK, CLEC6A, IDO1, DEFA1, FCGR1A, SLPI, PGLYRP1, HERC5, MPO, ENPP1, ARG1, POLE2, SERPING1, CEACAM8, FCER1G, IFIT3, CSH2, RNASE2, CTSG, CD5, IL5, IL1B, CXCL11, CXCL3, ITK, PSG3, NCAPH, CCR7, SKA3, CLEC4E, RRM2, S100A8, TIMP3, AR, PSG4, SPC25, A2M, CDC25C, MMP8, CCL2, CCL8, LCN2, PLAU, S100A12, ATF3, KNL1, IFIT1, RNASE3, DTL, CYP19A1, CCL20, PSG2, KIF15, BPI, ALDH3B2, DEFA4, PRTN3, AZU1, DEFA1B, DEPDC1, SERPINB1, IL7R, TNFAIP6, BATF2, ELANE, HP, PCLAF, TNNI3, MND1, S100A9, LY96, KIF23, IFI44, NUSAP1, DLGAP5, CXCL10, MS4A3, PLSCR1, CXCL2, PRG2, NCAPG, DEFA3, CCNB1, CLEC4D, CEACAM6, EPX, MMP9, CD274, KLKB1, IFI44L, CEBPE, OASL, EPSTI1, H3C12, GINS1, IGF2, PAPPA, CAMP, ISG15, IFI6, CDKN3, CSH1, IFIT2, RETN, USP18, OLFM4

Column: pone.0323006.s002.docx-0-EeCentricity
Genes (107): RRM2, EPX, RNASE2, NKX3-1, CD274, KIF23, TIMP3, CYP19A1, DEFA3, CCR7, LCN2, CLEC4D, HP, SKA3, ADH6, CDKN3, NCAPH, NUSAP1, H3C12, LY96, DLGAP5, MORC3, TCN1, MS4A3, SERPINB1, DEFA1B, AZU1, CEACAM1, IL1B, SH3GL2, PRG2, PRTN3, AR, DEPDC1, CDC25C, NCAPG, CCNB1, HPR, S100A12, CXCL3, CCNE2, GLRX, CAMP, IL27, IL7R, ARG1, IL5, CEBPE, H2AC14, CXCL2, NR3C2, CTSG, MMP8, CXCL10, CEACAM8, CEACAM6, ETS1, CLEC6A, KLKB1, CCL2, AIM2, UGT2A3, KIF21A, A2M, PLAU, DEFA4, ROR2, ATF3, SERPINB10, PGLYRP1, S100A8, CCL20, DEFA1, SERPING1, GINS1, H3C8, MMP9, AK5, MPO, ELANE, OLFM4, POLE2, DTL, MELK, PCLAF, TNFAIP6, CUBN, CLEC4E, S100A9, APOC1, KNL1, SPC25, RETN, CD177, MND1, SLPI, CCL8, RNASE3, KIF15, IDO1, NEIL3, ISG15, CXCL11, HSD17B2, IL1RN, BPI, OSM

Column: pone.0323006.s002.docx-0-EPC
Genes (107): IL1RN, CLEC6A, HP, LCN2, NCAPG, PAPPA, PLSCR1, RETN, CEACAM6, ELANE, IFIT2, PLAU, KNL1, CDC25C, SERPING1, MELK, TNFAIP6, RNASE3, AR, MORC3, EPX, IFI6, IFI44L, PCLAF, LY96, CD6, USP18, IFIT1, FCAR, IDO1, MS4A3, ARG1, DTL, CEACAM8, CD274, NUSAP1, DEFA1, DEFA1B, CCL2, AZU1, SKA3, S100A8, CEBPE, IFI44, MND1, BPI, CCNB1, CXCL11, MMP8, A2M, CEACAM1, SIGLEC1, FCGR1A, KIF23, FCER1G, CDKN3, UBD, H3C8, DEFA4, DEFA3, SPC25, IFIT3, HERC5, CXCL2, RRM2, CCL8, APOC1, NCAPH, OSM, TCN1, CCR7, IL7R, DLGAP5, RNASE2, PGLYRP1, IL1B, CLEC4E, ATF3, TIMP3, OAS3, SLPI, CLEC4D, CTSG, MMP9, KLKB1, IGF2, HPR, S100A9, PRTN3, DEPDC1, S100A12, MPO, KIF15, ITK, OASL, PRG2, CXCL3, IL5, CAMP, SERPINB1, ISG15, H3C12, OLFM4, EPSTI1, CCL20, CXCL10, CD5

Column: pone.0323006.s002.docx-0-MNC
Genes (108): PLSCR1, AZU1, PRTN3, H3C12, FCAR, CEBPE, CCL20, PSG2, IFI6, OASL, POLE2, RRM2, IDO1, CD274, USP18, S100A8, GH1, RNASE3, MND1, IFIT3, IFIT1, MPO, DEFA1, NCAPH, FCGR1A, CEACAM6, SERPING1, PSG3, RNASE2, CDC25C, MMP9, FCER1G, IFIT2, CCNB1, MELK, MS4A3, S100A12, CCNE2, RBM20, ARG1, EPSTI1, APOC1, OAS3, PCLAF, LY96, A2M, DLGAP5, ISG15, CD5, CEACAM8, KLKB1, UBD, TCN1, HPR, IL7R, IFI44L, HP, RETN, TNFAIP6, CSH2, GINS1, SLPI, SPC25, KNL1, PSG4, CLEC4E, SCN5A, CXCL3, OLFM4, CTSG, CXCL2, HERC5, DTL, CAMP, NCAPG, CLEC4D, CXCL11, PGLYRP1, MMP8, CXCL10, IL5, CCR7, DEFA1B, DEFA3, TNNI3, OSM, EPX, BPI, CCL8, CDKN3, PRG2, DEFA4, ELANE, SKA3, NUSAP1, LCN2, KIF23, CSH1, PLAU, S100A9, IFI44, IL1B, DEPDC1, CCL2, IL1RN, CLEC6A, SERPINB1, KIF15

Column: pone.0323006.s002.docx-0-Radiality
Genes (107): MS4A3, CD274, AZU1, FCER1G, CCR7, KLKB1, OSM, IL27, IL26, IDO1, GBP5, LY96, CTSG, SH3GL2, CD5, CEBPE, DLGAP5, SERPINB10, PLAU, UBD, ITK, H2AC14, EPX, MTUS1, IFI44L, DEFA1, SPC25, IFIT3, NCAPG, ELANE, S100A9, RNASE3, DEPDC1, MELK, MPO, HPR, DEFA4, CAMP, PRG2, ATF3, DEFA1B, CXCL11, OLFM4, IFIT2, RETN, CCNE2, H3C12, ROR2, CUBN, S100A12, IL5, H3C8, CXCL10, CEACAM6, CCNB1, CCL2, SERPING1, RNASE2, RRM2, CLEC4E, ARG1, CHIT1, GINS1, HP, DEFA3, IFIT1, CLEC4D, LCN2, CXCL3, OASL, AR, CEACAM1, CEACAM8, BPI, CXCL2, KIF23, TIMP3, SLPI, KIF15, SERPINB1, APOC1, PGLYRP1, MMP9, USP18, A2M, S100A8, CLEC6A, ISG15, IL1B, PCLAF, PRTN3, IL7R, FCGR1A, TCN1, IL1RN, AIM2, TNFAIP6, MORC3, CCL20, CDKN3, NUSAP1, CCL8, CD177, MMP8, NCAPH, IFI44, PRDM1

Column: pone.0323006.s003.docx-0-Lasso
Genes (9): NCAPG, KLKB1, S100A8, DEFA4, IL7R, CCNB1, CXCL10, NUSAP1, PRTN3

Column: pone.0323006.s003.docx-0-SVM-RFE
Genes (22): S100A12, PRTN3, MPO, PRG2, H3C12, IL1B, DEFA1, LCN2, CXCL10, CD274, ISG15, HP, CCL2, CCNB1, AZU1, RRM2, IL7R, CEACAM8, ELANE, DEFA4, CAMP, NCAPG

Column: pone.0323006.s003.docx-0-RF
Genes (15): DEPDC1, CCNB1, CEACAM8, NUSAP1, DEFA1, S100A8, IL7R, NCAPG, PRTN3, KIF23, KLKB1, CXCL10, DEFA4, IL5, CAMP

Column: pone.0323006.s003.docx-0-intersection
Genes (6): CXCL10, PRTN3, DEFA4, NCAPG, CCNB1, IL7R
